Paper: PMC6865087
Source: Rummagene, which extracts columns of genes from supplementary tables. Genes are given as human symbols even where the study used another organism, and not in the table's order.

Column: ol-18-06-5859.nxml--Gene
Caption: The upregulation of five hub genes (CCNB1, CEP55, FOXM1, MKI67 and TYMS; defined in **Table I**)  Hub genes identified from the protein-protein interaction network using the Biological Networks Gene Oncology toolAURKABIRC5BUB1CCNB1CDK1CDKN3CEP55EZH2FOXM1HJURPHMMRMELKMKI67NDC80PBKRFC4TK1TYMSUBE2C
Genes (19): AURKA BIRC5 BUB1 CCNB1 CDK1 CDKN3 CEP55 EZH2 FOXM1 HJURP HMMR MELK MKI67 NDC80 PBK RFC4 TK1 TYMS UBE2C
